Paper: PMC8115647
Gene lists read by software from the paper's tables and supplementary files (Rummagene). Names were converted to human gene symbols, whatever the organism studied; row order is not kept.

Column: 41420_2021_480_MOESM1_ESM.docx-0-Gene
Caption: from cells using TRIzol reagent (Invitrogen, Carlsbad, CA, USA), and cDNA was synthesized from **1**  Supplemental Table 1
Genes (8): ABCB1, ABCC1, ABCG2, ALDH1A1, CD44, GAPDH, MYC, PROM1
